Paper: PMC12043715
Source: Rummagene, which extracts columns of genes from supplementary tables. Genes are given as human symbols even where the study used another organism, and not in the table's order.

Column: fpain-06-1497801.nxml-Table_1-Gene
Genes (109): PRDM16 IL6ST PTGIR GRIA1 SCN1A ATP1A2 TAOK3 DOCK4 CASP9 CPQ WSCD1 BECN1 N4BP1 CCDC81 KLF11 GABRG2 EIF4E PIK3C3 PDE10A LPAR1 WNK1 TNF NLGN2 ANKK1 DLG2 MTA1 OPRM1 MAPK10 HCN2 TRPV4 ABCA1 ESR1 RUNX2 CACNA1C IGSF9B NGFR CTSS BDNF CAPN1 PRKG1 STX1A REST CALCA MRC2 RUNX1 IL18R1 PHACTR1 SHANK3 ELP1 IL23R ADARB2 LMX1B PLCE1 MAPK3 THRB CXCL8 SHMT1 BMAL1 SARM1 RHBDF2 GNA11 ESR2 KCNAB3 NPY MME SLC12A5 ULK1 CRIP2 ULK4 CACNA2D1 CFTR GRK5 NF1 GNAO1 NR3C1 EDNRB GJA1 EHMT2 PRLR AJAP1 SPARC GALR1 PCSK5 CLIC4 NRG1 KCNJ2 TGFBR2 CAMK4 NOTCH3 SCN8A PRKAR1B EIF2AK3 KCNQ5 NGF OSM ATG5 KCNN3 PTGER3 SUGCT PTN OXR1 CACNA1H DDO ASIC1 NRXN3 ANKH NOS3 ADORA2A IL1B

Column: Table1.docx-0-Gene; Table3.docx-0-Gene
Genes (110): RUNX1 SLC12A5 MRC2 MYT1L IGSF9B KCNN3 NR3C1 OPRM1 BMAL1 ADARB2 ESR2 SHMT1 PHACTR1 NGFR RHBDF2 MAPK3 BECN1 CASP9 AJAP1 CCDC81 NOS3 ATG5 SCN1A THRB ANKK1 GNA11 NLGN2 PTGIR LMX1B DLG2 ABCA1 DOCK4 ULK4 CACNA1C PRLR NOTCH3 CPQ WSCD1 PRKAR1B PLCE1 IL18R1 OSM TAOK3 ULK1 ADORA2A IL1B GJA1 CALCA SHANK3 CACNA2D1 BDNF ANKH LPAR1 TRPV4 MAPK10 ESR1 EIF2AK3 ASIC1 DDO CAMK4 NRG1 KCNAB3 GRIA1 GNAO1 GABRG2 EIF4E IL6ST KCNJ2 SPARC STX1A SARM1 CLIC4 CRIP2 NPY IL23R PTGER3 GALR1 TGFBR2 EHMT2 KCNQ5 RUNX2 NGF GRK5 CTSS NF1 PTN NRXN3 REST ATP1A2 N4BP1 WNK1 CFTR PDE10A MTA1 MME PIK3C3 CACNA1H PRKG1 CAPN1 HCN2 CXCL8 KLF11 SCN8A TNF SUGCT PRDM16 OXR1 ELP1 EDNRB PCSK5

Column: Table2.docx-0-Gene_Pain_associated
Genes (707): BDKRB2 CTSG TMEM35A SCNN1A HTR1A GPR55 CACNA1S PRRT2 NMT1 ZNF429 TRPV1 EDN1 NRIP1 HTR3A LRRIQ3 MAP1LC3B NSRP1 TCP11 MPDZ THRB TEAD1 CDH18 TBK1 MKNK2 CYP2D6 LTA ZCCHC14 TRPM6 SPOCK2 SUV39H2 MMP13 KDR DRD2 COLGALT2 GNA11 SLC2A1 KCNJ2 EDNRA GABRB1 MMP9 COMT TH KNDC1 P2RX4 NACA2 KCNN3 MMP24 DRD4 IL11 TNFRSF11B SLC27A6 ARRB2 SOD2 CAPN1 ANAPC4 SERPINA6 PRDM12 TPH1 ATXN1 PRKAR1B PJA2 GNAS GABRB3 ADORA3 SLC24A4 F2RL1 PPARA LRFN5 TNC TBC1D7 STAT6 HTR2C NPY CHRNA5 FGF6 NPSR1 APP GCH1 BBX MMP1 FGF18 KLF11 PENK TIPIN CIMAP2 MMP3 ANO6 LTBP2 IFRD1 IGSF9B MMP2 GRIN2B SIGMAR1 CAMK4 SYN3 KCNQ4 EIF4EBP1 ANKK1 KCND3 SCN11A SLC6A3 MTHFR C12orf60 NDN ALOX12 CHRM3 TACC3 CHRNA1 PTN MT-CO1 IL12B TAC1 EFNB1 FAF1 IL9 CHST3 HTR7 GDF5 EHBP1L1 HPSE2 ATF4 N4BP1 TRPC5 ACO1 SPINK1 TRPM8 CCDC190 IL4 CRADD HCRTR2 PCSK5 NOS2 ASIC1 CBS FTO P2RX3 CHRNA3 TRPV4 MEFV LRP1 HCRTR1 TNF BDNF CLIC5 TSEN15 HMOX2 C17orf67 SORT1 MED14 SLC39A9 CDCA3 PIRT SPP1 B2M EFNB2 ATP1A2 VDR SPAG17 CLIC1 PANX1 MRC2 AVIL FAF2 PGK1 ANKH CDKL5 RTP4 PRDM16 PTGS2 IL10 CX3CL1 AVPR1A IFNG RETREG1 TAC4 NLGN2 IQGAP1 ASTN2 TGFBR2 BECN1 CLCN6 POLD4 ERG SMO PROKR1 SEPTIN9 KCNMA1 MAPK3 NPTX1 CCKBR GPR149 NOS3 FGF13 F2 CACNA2D3 AQP4 MAPK1 ACAN CHLSN ACE TG SVEP1 SCN5A ZSCAN25 ADCYAP1 ADAMTS5 CYP2B6 SYT16 HLA-B MTHFD1 CAMK2A PTGER1 JAG1 MDK SLC6A4 ALDH1A2 LOC105377864 CYP19A1 CTSB SPTLC2 FGF10 CTNNA2 TSPO INSR HTR2A CCDC81 POLE IL1B RNF123 FGF3 SMAD4 BDKRB1 CNR1 MTR MAOB ADRA2A OXT SPON1 REST SYNE1 PRRX1 LMX1B P3H2 COL4A1 CACNG2 DRD1 MTRR PDGFC NRG1 USP2 DICER1 TNFRSF1A BMP6 SCN9A MEF2D GRM1 MC4R PARD6G FSHR TSPAN2 GFRA2 ELP1 CCM2L SLC6A2 FGF2 AMIGO3 ABCC2 ATP2C1 SCN2A SLC29A1 PNOC PIK3C2G SLC12A5 PTPN5 TGFB2 TLR4 GABBR1 HCN2 MN1 RAB7A RNF144B CACNA1H SLC39A8 ADORA2A BAHCC1 TXNRD2 KCNA1 SMAD3 DBH NF1 MAP2K6 ARVCF LAMB3 FPR1 KCNK2 ITPK1 GALR1 MYD88 IL1RN FRMD4A POC5 CRHBP KCNJ6 PRLR SCN3A CYP1A2 FKBP5 MT-CO2 CFTR CPQ LDLR HRH2 ATAT1 IRF2BP1 PROK2 ASIC3 MKNK1 MAPK10 PDE10A GJA1 VGLL4 ADRB1 PNPLA3 MAML3 PIK3C3 GALR2 NOS1 ITGB5 ICA1L RFLNA ATL1 GRM7 MAPK8 DNMT1 GRIA3 PRKCA RALGPS1 GABRR1 H1-0 CACNA1B NAXE EIF4E SP4 ARMS2 ADORA1 AHR SARM1 LPAR5 GPR34 SNAP25 GRIN1 ESR2 IL1R2 SCN7A EHMT2 ADH1B NCOR2 MPZ MC1R HLA-DPA1 SLC11A2 FAAH NFKBIA EREG PRKCG CACNA1F PRKCZ ARID4A PTGS1 TRPV2 DLG2 MSH2 ECM1 MTRFR SLC44A2 OXR1 TCL1A DAO LVRN KCNJ3 CACNA1C ITIH2 DCC GSTM1 CP FILIP1 CLIC4 CCT5 CFDP1 SPARC ICAM1 PTGER3 RORA S100A10 RUNX1 GAL AR OSM MYT1L GLIS3 IL18R1 BEGAIN ABCB1 SLC17A8 RSU1 TRPA1 MAP2K1 PRKCQ GPD2 ITIH1 IRAG1 CALCA IFNGR1 SCN1A TMEM18 SMG6 RAMP1 NPY1R APOE MARCHF4 DMD GRK3 MAP2K3 GRM5 SLC10A7 PRKCB CX3CR1 CACNB3 PLCB3 ECRG4 NUMB USP8 HOXB8 RAG1 ADRA2C NOTCH3 PER2 CTSS RGS12 NOG SLC17A6 ITGB2 TAAR2 YAP1 SCN10A KCNK18 GRK5 RUNX2 FUT9 APOL3 BUD23 OPRK1 CD247 STX1A KDM2A SLC12A2 MAML2 CRIP2 ZNF555 MME HLA-DRB1 TRMT9B ASTN1 PCP2 PDE5A KCNB2 FOXP2 IL23R IL16 MPPED2 ILRUN SORCS3 GSDMC MECP2 PATJ ADAMTSL1 IL6 GDF7 KCNQ3 ACE2 TLR2 ATP5F1B F5 IL19 GNAO1 SHANK3 SOX5 BMP5 IL1R1 TRPC1 AGTR2 LRIG3 CACNA1I TACR1 TPH2 KCNQ5 HFE WSCD2 UTRN SDK1 DGKI TRPM2 SOX10 CALCRL IL6ST MLLT10 TAOK3 SUGCT EIF2AK2 PLP1 GABRG2 TF ADCYAP1R1 GRIA1 KCNQ2 PHACTR1 CACNA2D2 TUG1 GBP1 SOX6 KCNG4 KIF1A HTR3B PCSK6 UBAP2 IRS1 DYNC1I1 EXD3 CDH12 LPP CACNB2 NBR1 CACNA1A IL13 MTA1 TNFRSF1B NNMT PRX GNAZ OPRD1 ADRA1A TGFB1 HRH1 LTBP1 DOCK4 PRKG1 FNDC3B HEY2 EGR1 SLCO1A2 CARF BHLHA9 ST8SIA1 ICA1 DRD3 RGS9 UGT2B7 TRPV3 CCR2 TAAR1 ULK1 SOX11 LPAR1 AOC1 CSNK1D JAKMIP3 NCAM1 PLCB1 ZNF618 EIPR1 OPRM1 P2RY12 GNAQ GPR65 HDAC9 CHRM2 PLCE1 AQP2 SNAP47 STAG1 ADAMTSL4 PRKN BRWD1 ADRA1D NTSR1 ENPP1 CYP3A4 ADRB2 HTRA1 GABRB2 ARMC12 RNF213 MC2R CXCL8 GDF6 ESRRB EDNRB KCNK5 CCL2 ABCG1 TRPC4 TFRC WSCD1 UTS2 FHL5 SLC25A3 IL10RB COL11A1 SLC24A3 RHBDF2 MAPK9 MMP17 GRK2 CACNA1E LALBA CEP120 DPP4 EIF2AK3 CASP9 LEMD2 ATG5 CDK5R1 WNK1 GABRA3 NMRAL1 CLOCK DCDC1 KCNK9 SPTLC1 RAPH1 CNR2 TSKU SERPINA1 NTSR2 ATP2C2 WWP2 DNAJA3 PRKCD CRHR2 GFAP HIC1 CSF1 NGF BMAL1 KCNAB3 IL1A NR2F6 PON1 NGFR FSTL4 ULK4 EXT2 ABAT FANCL ELAC2 MTDH DDO BACE1 IL37 AJAP1 RETN NOTCH4 POLR1C SHMT1 PDYN PTGIR KIAA0040 VEPH1 NR3C1 KCNA2 ADARB2 LEP MAOA SCN4A CSF2 PGR IAPP GRIN2A C8orf34 SNX8 MRGPRE HDC PATL2 CUX1 ADAMTS4 P2RX7 POMC SFRP1 MMP16 POLD3 SCN8A NRXN3 NEFM TSC2 TGFA ESR1 PRSS1 PPP1R14C IL18RAP ABCC4 COL27A1 ZSCAN20 NTRK1 PIP5K1C PTPRJ KCNS1 ARL14EP

Column: Table4.docx-0-Gene
Genes (49): ULK4 PDE10A RHBDF2 MTA1 NRG1 SCN1A CACNA2D1 NR3C1 GABRG2 ULK1 MAPK10 IL6ST NPY PTGIR CACNA1C ADORA2A ATG5 REST DLG2 PHACTR1 IL18R1 BDNF NLGN2 PTN ELP1 KCNJ2 ANKH CTSS SCN8A CCDC81 BMAL1 SUGCT IL23R RUNX2 OSM GRIA1 CLIC4 CFTR CPQ PCSK5 PRLR PRDM16 PRKG1 PLCE1 RUNX1 EHMT2 LPAR1 AJAP1 ADARB2

Column: Table4.docx-1-Gene
Genes (41): HCN2 TAOK3 SHANK3 IL6ST WSCD1 CTSS PLCE1 PRDM16 GALR1 IL1B GNAO1 CACNA1H PHACTR1 SARM1 CXCL8 NGF ANKK1 GNA11 OPRM1 KLF11 TRPV4 CFTR BECN1 NF1 CASP9 KCNAB3 TGFBR2 NOTCH3 TNF KCNN3 ATP1A2 EHMT2 NRG1 THRB MYT1L GRK5 RUNX2 LMX1B MRC2 PLCB1 ESR1

Column: Table4.docx-2-Gene
Genes (40): SLC12A5 REST CACNA1C EIF4E IL18R1 NRXN3 TNF ADORA2A IL6ST CALCA MTA1 KCNAB3 PRKAR1B CCDC81 NOTCH3 IGSF9B PLCE1 OXR1 ATP1A2 NGFR CAPN1 GABRG2 MRC2 NGF KCNQ5 ASIC1 ESR1 NF1 PLCB1 RHBDF2 DDO CFTR GRK5 ESR2 SHANK3 KCNN3 LMX1B STX1A MAPK3 PTGER3

Column: Table4.docx-3-Gene
Genes (49): GRK5 BDNF RUNX1 GNA11 KLF11 TGFBR2 ULK1 MME PLCE1 CRIP2 IL1B DOCK4 TAOK3 OXR1 NRG1 TNF SARM1 KCNAB3 EHMT2 BECN1 SHMT1 IL23R ABCA1 NF1 SPARC PRKG1 NOS3 EDNRB ATP1A2 DLG2 CAPN1 GNAO1 NPY GJA1 PHACTR1 RUNX2 CLIC4 CAMK4 ADARB2 PIK3C3 CASP9 PDE10A ELP1 SUGCT CACNA1C WNK1 EIF2AK3 CTSS HCN2
